Gene lists read by software from the paper's tables and supplementary files (Rummagene). Names were converted to human gene symbols, whatever the organism studied; row order is not kept.

Genes (16): WNT1 WNT10B WNT11 WNT16 WNT2 WNT2B WNT3 WNT3A WNT4 WNT5A WNT5B WNT6 WNT7B WNT8B WNT9A WNT9B
Column: 41598_2025_Article_13315.nxml-Table_2-Gene_symbol

Genes (52): ADGRA2 CCN4 CER1 DKK1 DKK2 DKK4 DVL1 DVL3 FRZB FZD1 FZD10 FZD2 FZD3 FZD4 FZD5 FZD6 FZD7 FZD8 FZD9 GPC3 LRP5 LRP6 MUSK NKD1 NKD2 NOTUM PORCN ROR2 RYK SFRP1 SFRP2 SFRP4 SFRP5 TMED5 VANGL2 WIF1 WLS WNT10A WNT10B WNT11 WNT16 WNT2 WNT2B WNT3 WNT5B WNT6 WNT7A WNT7B WNT8A WNT8B WNT9A WNT9B
Column: 41598_2025_13315_MOESM2_ESM.xlsx-Supplementary_Tables_S2-Unnamed_13; 41598_2025_13315_MOESM2_ESM.xlsx-Supplementary_Tables_S2-Unnamed_19

Genes (19): WNT1 WNT10A WNT10B WNT11 WNT16 WNT2 WNT2B WNT3 WNT3A WNT4 WNT5A WNT5B WNT6 WNT7A WNT7B WNT8A WNT8B WNT9A WNT9B
Column: 41598_2025_13315_MOESM4_ESM.xlsx-WNT_Gene_Family-Gene_Symbol

Paper: PMC12494856
